Gene lists read by software from the paper's tables and supplementary files (Rummagene). Names were converted to human gene symbols, whatever the organism studied; row order is not kept.

Genes (17): CRK CXCR4 GNAI1 GNAQ GNGT1 MAP2K1 MAPK1 MAPK3 PIK3C2G PIK3CA PIK3R1 PLCG1 PRKCA PRKCB PTK2 PTK2B RELA
Column: v1.xml-Table_3-Unnamed_0

Paper: PMC4100594
